Source: Rummagene, which extracts columns of genes from supplementary tables. Genes are given as human symbols even where the study used another organism, and not in the table's order.

Genes (21): CD1C, VSIG4, NOS2, HLA-DRA, NRP1, CD19, PTGS2, CD8B, CEACAM8, CCR7, HLA-DQB1, ITGAX, HLA-DPB1, ITGAM, HLA-DPA1, CD4, MS4A4A, CD79A, CD8A, IRF5, CD163
Column: fonc-12-834524.nxml--Biomarker
Caption: various infiltrating immune cells. PLAUR expression was significantly linked to most (20/22) biomarkers ( **Table 2**)  Correlation analysis between PLAUR and biomarkers of immune cells in KIRCCD19CD79ACD8ACD8BCD4NOS2IRF5PTGS2CD163VSIG4MS4A4ACEACAM8ITGAMCCR7HLA-DPB1HLA-DQB1HLA-DRAHLA-DPA1CD1CNRP1ITGAX

Paper: PMC9424644
